Paper: PMC7298504
Source: Rummagene, which extracts columns of genes from supplementary tables. Genes are given as human symbols even where the study used another organism, and not in the table's order.

Column: mmc1.docx-0-Proliferative
Caption: Supplemental Table 1Relation of activation and repression among viral genes for each cycle phase. Pearson correlation R2 values are shown for each pair of genes through endometrial progression. Grayscale represents the magnitude of activation or repression between viral genes. High values are colored darker, and lower are colored lighter
Genes (8): ACE2, BSG, CTSB, CTSL, FURIN, MX1, TMPRSS2, TMPRSS4
